Source: Rummagene, which extracts columns of genes from supplementary tables. Genes are given as human symbols even where the study used another organism, and not in the table's order.

Genes (2035): TUBB2B, LEFTY2, MTCP1, SPCS1, NDUFA1, ZNF540, HNRNPH2, RPS28, PAQR4, FAM204A, EPHA1, ZGPAT, HPS3, DNAJC25-GNG10, NUDCD2, LRRC37A2, SPSB3, TATDN2, ALKBH6, UBE2F, COG5, WBP11, CT45A1, TSFM, TOP3B, SULT1A3, EMILIN3, NRARP, RAB5C, HCAR3, TUBB6, NDUFB1, MRPL23, CPZ, NSA2, SUGT1, CFAP298, GOLGA8N, IL3RA, CAPN12, ZNHIT1, PSORS1C1, NKD1, GAGE1, UGT1A6, SAMD14, AKR1B15, TAC3, FOXC2, ARL2BP, CLIC1, TRIM39-RPP21, FMNL3, HS3ST3B1, DCDC2B, BMI1, NUDT17, H3C6, RTEL1, MATR3, GPR21, CYP51A1, HBD, LRMDA, CYB561D2, RPL38, TPSD1, CHORDC1, DES, MRPL22, EPN1, ZNF677, PVRIG, FMC1-LUC7L2, RING1, AOPEP, COMMD5, EHMT2, CHRM3, FAM209A, RAVER2, ABR, CFLAR, RCAN3, SAP30L, CCNK, CD72, RPS29, MTX1, IFFO2, PGCKA1, ZBED1, RYR1, SULT1A4, SERF1A, TTLL3, NT5C2, CGREF1, SLX1A, SRFBP1, POLR2J2, PEX10, ANKHD1-EIF4EBP3, TAX1BP3, ZDHHC20, ZNF10, CHCHD3, ZNF7, NDUFA10, LTC4S, ANKRD33B, PPP2R5C, FLOT1, LIPT1, ACTA1, TMEM140, MUC12, INCA1, SSR2, KRTCAP2, TPRN, CSNK1A1, CALML3, SYCE1, UCHL3, ZNF410, RNF130, TRAPPC2L, PAIP1, C7orf25, TAP1, RPS24, PPP1R42, PRKAR2A, TMED3, TRIM74, UBC, PCDHA11, FGGY, GNG11, LYRM4, WDR12, POC1B-GALNT4, AKAP17A, H4C5, PMF1-BGLAP, PLG, PGAM2, CCDC117, PCDHGA1, NPIPB3, NR2C2, ANKRD52, RPL23, LLPH, TRIM6-TRIM34, FAHD1, ANAPC15, LENG9, PNLIP, NDUFV2, ABI2, NBPF1, JSRP1, SRSF10, RNF103-CHMP3, MICA, SAMD11, SARNP, ARSG, MUC5AC, MMACHC, NBPF14, PKMYT1, SCO2, C12orf60, MAVS, KRT79, ALG13, GREM1, POU5F1B, CNPY2, CHCHD5, TMEFF1, EFNA3, AJM1, ZBTB9, SF3B3, CTNND1, MRPS24, RPL7, FXYD1, ALDH1A2, ZNF564, LTO1, TNFRSF13C, GRK6, MIF, PRODH, MAGEA2, GCHFR, ABHD14A-ACY1, PCDHGC5, TMEM186, URGCP-MRPS24, SRMS, PRXL2B, CD163L1, BIVM, CYSLTR2, SFT2D2, CLEC2D, CLDN23, TUBB3, FSCN3, CKLF-CMTM1, SNRPA1, CT45A5, ATL3, OGFRL1, RPL37A, FHIT, LIME1, SPIB, SYVN1, CCZ1B, DNAH14, KCTD7, VKORC1, OBP2A, TP53I11, PCDHA1, ETV3, AARSD1, ILK, RPL27A, ZC3H10, AP3S2, ATP6V0C, TFF1, TIMM22, C1QTNF5, SLC35E2B, EIF5AL1, RPL18, CDK11A, PRXL2A, RPS2, PI4K2A, TSTD2, LCN10, HPSE2, NAP1L1, PCDHGA7, GATD3, HOXA9, NIPAL2, ENDOG, SAA2, AS3MT, TIMM13, DAXX, SERINC5, H3-3A, MAP3K12, PSMA4, CSRP2, ALX3, FAM151A, MUC20, LRRC8E, PET100, F11R, GNG2, TMEM154, GGCX, ANKRD23, RND2, PEDS1-UBE2V1, NECAB1, RPL13, RBMXL1, CCND1, DIABLO, H4C15, LSM12, TICAM2, NEDD4L, HLA-F, RGPD5, CORO7, NKX6-2, PTPRCAP, ARSI, SKP1, PCMTD1, DNAJC15, HIC1, ARHGAP4, LTB, BEX1, HSD17B2, PPT2, AKR1C2, NTPCR, RGPD1, LILRB3, CITED1, MUC7, NEIL1, RAB5A, CALML4, RAB3D, AQP1, FABP5, FXN, AVPR1A, LGALS8, CCR6, SNURF, FAM161B, NDUFS8, SLC25A26, RPL15, COA1, EEF1G, ATP5MC3, RPS15A, TLCD2, IDS, PCDHGA3, KRT72, S1PR2, VPREB1, EIF3C, SSH2, BAG2, MORF4L1, RHOU, BMP2K, MRPL41, ZC3H14, PCDHA6, UBXN11, CST4, H3-5, GTF2IRD2, HSBP1, H2AC20, MRPL46, IAH1, ZNF322, TUBB, RPS20, GOSR2, PCDHAC1, APOM, PRICKLE4, F8A3, TMED8, MTHFS, FAM228B, PSMB9, STRADA, DEGS2, RAB3IP, SLC24A5, SSPN, STIMATE-MUSTN1, MTFP1, SLC25A29, SLCO4C1, NPR3, PSMC1, PEX6, CD27, METTL16, RPL18A, COG8, KCNMA1, SPDYA, ZNF629, HRH2, AGAP4, IKZF3, AGBL5, SMN1, KRT6C, CCDC142, TMEM200B, PDE4C, COX4I1, OR2A7, RBL1, EMC10, TPPP, SERPINB2, CCDC12, TNNC2, PDLIM3, RAP2B, SLC9A3, DPH1, CYREN, TMBIM4, RPL32, CD68, IPPK, RAPH1, TXNDC5, KBTBD4, SLC35E1, SLC46A1, CRYAA, GSN, NPB, MAGED4, DEXI, PNMA6A, GJD3, HSPA1A, NDUFA13, GLUD2, NME7, GEMIN7, CCDC51, EMG1, ERCC5, ATF6B, FANCA, SMG6, MOK, ZNG1E, CYB5R2, MSH5, WDR83, PGAM5, RWDD4, RPL23A, ZNF585A, TXNL1, TRAPPC1, PSMB10, RBM8A, ATXN7L3B, GSTM2, FAM168A, HEXA, MPZL3, GSTM1, CDCA4, PRELID1, MAP3K13, SDHD, MUC21, PABPN1, GFER, TMEM185A, ABHD16B, NOXA1, DDX19A, MYZAP, STIMATE, RPL28, ENAM, NOPCHAP1, TSSK3, LGALS9B, VPS52, AMACR, HLA-DOA, H2AC15, SLC12A5, TMEM236, TBCA, NQO2, CT45A3, RPLP2, TPCN2, TMED7-TICAM2, TRAPPC12, NPIPA3, GLS2, VAMP2, GLI4, EDARADD, CSNK2A3, CDK10, UNKL, ITGAE, H2AC18, WDR46, NBPF11, VDAC2, CHMP3, H2BC9, OMG, DRC12, RPL30, SOHLH2, TARDBP, KLRK1, ST20-MTHFS, FGF14, AIDA, THAP3, TECR, NAGK, CISD2, MAPKAPK5, SCHIP1, PABPC3, ABCB9, RNASEK, IGF1, EIF3L, NAA60, SLC22A23, OVCA2, NADSYN1, LY6G6C, DDX39B, CERS6, RPL26, NGRN, B2M, C22orf23, SH3BGRL3, MRPL30, MTX3, TMEM183A, MRPL38, ZNF23, RPS21, GNAQ, RPL24, F8A2, TRAPPC5, NOTCH4, TBC1D3F, ERV3-1, NOS3, SMCR8, PPP1R12B, POLR2J, HS3ST1, RPL37, RPS7, CEMP1, C6orf120, HLA-B, RPL10, DNASE1L2, ZBED3, ZNF337, ATF7IP2, ARL17A, CNNM2, FADD, RPL4, MOB4, MYL6B, TRIM39, SLC39A7, TRIM56, TMED1, RASA4, ABHD16A, PCDHGB2, PRPF39, PRSS53, DTX4, BTBD6, C4B, LNPEP, RPS9, MDP1, KCTD14, NSL1, YPEL1, EME1, SLC25A6, IQCC, SMAD2, NPIPA7, UBE2V1, PREPL, ENY2, NDUFS7, BEST1, RASL12, JAZF1, DSE, MUCL3, ANXA2, RAB5IF, LAT, WDR48, TREH, AKR1C4, TLDC2, LRRC24, GGTLC2, PCDHGA2, RPE, CLEC18B, MFSD11, IFI27, DNAJB9, PTCD1, MT1M, ISY1-RAB43, GDF9, THOC3, ADAP1, FRMD4A, CUL3, TREX2, PSMC3IP, GOLGA8A, TMEM115, DONSON, PZP, SNRPN, DCN, MED11, DCAF8, USP15, ZFP57, FKBP1B, CD37, BHLHA15, FAXC, NUPR1, GPR39, SNRPG, COX16, TOLLIP, YJEFN3, POU3F3, SLC39A4, C4A, AGER, EVA1B, HEATR1, PCDH20, ITFG2, DGCR6, H2AC13, ATP6V1C2, UGT1A8, GDF7, HPR, HMGB1, AK2, FOXF1, MTUS1, ZNF90, MEMO1, SIK1, SLC9B2, SLC3A1, NICN1, HNRNPA3, RBM14-RBM4, DEFB103A, TOMM40L, RELL2, WBP1, CYB561A3, RPS3, PGA5, RNF31, NTRK3, ATG10, ASPSCR1, PIGP, ACSBG1, C1orf56, UQCRFS1, H3C12, ZNF706, EME2, DDX47, CIMAP1B, UGT1A9, ATP5F1E, C6orf47, EFCAB11, TPM1, SPRYD4, CNTNAP3B, TCF19, H2AJ, ANGPTL6, OPN3, LUC7L3, NIT2, CNKSR3, ATP5MF, MT1A, COX6C, MAFG, PLIN4, LRATD1, DMKN, SOCS1, EIF4EBP3, ARPC5, BLOC1S1, RPL31, KRT86, ARG2, PCDHA2, NDUFA11, TCEAL1, IQCK, MAGOHB, RAB6C, APOLD1, GPR27, VARS2, PHF20, CIDEB, KLHL23, IGLL5, PDZD8, NUP93, RAB5B, COX20, PMM2, DCTN1, RPL36, ATP5PO, GPR146, GNGT1, PRSS3, KRT10, POLR3H, CHKB, AKT2, HLA-DQA1, ZNF22, LYNX1, ZCCHC3, ZNRF3, HLA-DRA, NDE1, MPRIP, TSPAN31, RPS15, GSTM4, ASAH1, RELL1, MSMP, SRRM2, GNAS, FAM156A, AUNIP, TAPBP, IQCJ-SCHIP1, CALM2, PVR, SERINC4, RHOF, ZNF121, ATXN3, SLIRP, TPSG1, RPL21, SPATA21, SEC24C, PRAP1, H3C8, ARF3, DND1, LRTOMT, GET4, HLA-DMA, JMJD4, GNG8, SERHL2, NFKBIL1, SPNS1, STMP1, BCKDHA, TUBB2A, TOMM7, BAG6, SLC31A2, ATP5MG, ZNF747, RAP1B, DOCK11, HPCA, NDUFA5, H2AC7, NLRP1, HDAC10, HEBP2, ACP6, UQCR11, HMGN2, HSPA1B, PLCXD1, LMAN1L, MMP23B, ANKRD30BL, RAB11FIP1, CCZ1, PLLP, KALRN, IDH3A, LDLR, POLR2F, ATP5F1A, TTC4, NBPF9, SRRM5, CHDH, UBE4A, PDE7A, RPL22, XAF1, KRT1, AP5B1, DUOXA2, PAQR3, HYI, PCSK7, H3C10, EPB41, HOOK2, GCSH, UBD, GRHPR, PGA3, MACROH2A1, ZBED11, BCL2L2-PABPN1, INO80B, PMCH, PSMA1, NDUFA2, RBBP4, A1BG, EMC6, CHAD, TAP2, GNL1, CLU, GTF2A1, HLA-G, DNAJB6, PBX2, GIMAP5, ZNHIT3, UNC5CL, PCDHA13, PRKRIP1, H2BC18, GPRC5B, PPP1R11, PCDHGB6, RPS17, NDUFS6, TM2D3, GBGT1, MAP1LC3B2, MCTS1, OLA1, HNRNPA1L2, HOMER2, ISY1, PAK6, RGPD2, PCDHA5, TSPAN18, HOXB4, FBF1, MZT2A, ARPIN-AP3S2, MGAT2, VARS1, CFAP251, RPL7L1, PCF11, ATOX1, RPL41, SNX15, RPP21, PRSS1, B3GNT4, NOXO1, DALRD3, DHRSX, TMOD1, RILPL2, HNRNPA1, GP1BB, PRIM2, KIFC1, RPL13A, PPAN, SLC5A2, PLGLB2, RXRB, ATP5MF-PTCD1, ZNF135, PEX19, HS6ST3, USP34, CKS1B, MTNAP1, PCBP2, CEPT1, MYL5, SPATA2L, SNN, CCDC127, RPS13, ANAPC11, HEXIM1, MRPL42, RBIS, UQCRH, GPR75-ASB3, GLRX, ASAP2, PPP1CB, MRPS18B, HEMK1, MUSTN1, CCNF, PGA4, PLGLB1, RANGRF, CLCC1, FGFBP2, RAB43, PROX1, H1-4, MTPN, NKAP, MAGEA2B, STUB1, TUT4, FBXO22, PLTP, CYFIP2, CCDC107, TUB, KRT4, F8A1, CCDC57, BDH2, RAD9A, PCDHGB4, TNXB, SGK3, IKBKG, NUP62, KRT85, STXBP2, EEF1A1, PCDHGB1, LGALS7, GNAI3, APOOL, ARID4B, LYPD1, KIF9, PSORS1C2, IFI30, MTHFD2L, WDR27, DNLZ, PCDHGA10, LRRC37A, AIF1, SPCS2, SLC25A35, MMP19, ARHGEF39, SRPK3, SORBS2, BOLA3, CLK3, NRM, C5orf24, CORO7-PAM16, PSMB8, TRIM38, TMEM120B, TIGD7, VGLL4, KRT19, TXLNG, VWA7, MSMB, TUBA8, TUBA1C, DNAJC14, PI4K2B, ARHGAP8, ABCB6, TPT1, CAPN3, MUC6, CRYBG3, PDLIM2, FEM1B, WDR3, GNG10, MDM2, POM121, EXOSC7, GAPDHS, KMO, PHKG1, RBMS2, PKD1, C19orf25, TATDN1, C1orf54, RNF115, LST1, HAS3, RFFL, H4C8, RBM12B, SERPINB10, ACSL6, TOMM5, LIN37, EEF1D, LSM2, CTAG1B, HP, EHMT1, NPM1, RPL26L1, CHURC1-FNTB, KRT14, CMC1, CACNG4, ENO3, C1RL, PHF10, SEMA5B, DUSP16, NUDT4, ZC3HAV1L, NPIPA2, KCNMB1, RPL39, ZBTB20, ELFN2, RNF24, POLR2L, GPSM3, MRPS17, SMIM7, ASPG, GPSM2, RPS18, SULT1A1, HDAC2, GLDC, HGS, PTGES3L-AARSD1, HAUS7, CNTD1, GADD45GIP1, ENTPD5, VAMP7, RALGAPA1, GRAP, LIX1L, SRXN1, HCN3, NAPA, RPS14, CDSN, GPHRB, FBXL15, SFT2D3, ICMT, AK1, MRPL12, PRR19, C1orf226, RABGEF1, ZNF224, MTHFD2, U2AF1, NEU1, PCDHGA9, MAD1L1, PSMC6, AREG, SLC27A5, FTH1, FBXO16, PDXP, FSBP, PCDHA12, DYRK4, RASSF3, LY6G6D, SMS, NAA10, SLC51B, DEMA1, C19orf44, CBX6, ETFB, C22orf39, PPIA, SENP3, DYRK1A, ANK3, PRR4, SAA4, RPS27A, DEFB4B, LETM2, CMC2, TIMM23B, SYNJ2BP, GOLGA8O, LSM3, MUC16, HBG1, ZNF395, MPPE1, PCDHA3, ASMTL, CLN3, RNF39, IMMP1L, IER3, TM9SF1, ZNF358, PRR3, FIBIN, RECQL, WDR73, STARD5, ZNF286A, HM13, PIK3C3, POLR1G, MYCBP, SETD6, CRIP1, HLA-DPB1, AGAP9, CXCL12, H3C4, TNFRSF6B, HOXD9, KRT73, KRABD1, CCL4L2, LCE1F, MAGEA9, TCHP, DERL2, SNX22, FARP1, LRRC8D, TMEM97, ATG7, GPR157, ABT1, SYNC, CSNK2B, CDK3, ZSCAN18, PAGE2B, CLVS1, PDPR, C2, RHEB, ATP5MK, VTI1B, GNAZ, TRIM27, CYB5D1, ATP5PD, CENPO, RBM34, ITIH4, FBXL8, SEPTIN1, SDCCAG8, ACOT1, UBR4, MEF2B, HIF1A, MAGED4B, TEN1, CASKIN1, JMJD8, PCDHA8, RTRAF, ZNF700, NRAP, CCDC13, RAB11A, UGT1A7, PPP1R10, PDGFRL, NME1-NME2, SYCP3, UQCC2, RASEF, C8orf44-SGK3, BROX, TUBA4A, PLBD2, H3-3B, PYROXD1, PWP2, APOC4, SKIC8, DNAJC19, NOP16, ZNF776, GTF2H4, TMEM184A, ZNF354C, RPP38, TNFAIP1, SH3BP5, ISG20, NDUFA9, PALM2AKAP2, EIF3CL, CTAGE4, CLMP, PHLDB1, HLA-DRB1, SP8, PDCD6, PRL, CKM, H4C14, HEPACAM, RRP7A, SLC12A9, CHST12, XBP1, KHNYN, TMEM138, DEFB103B, RAN, RSPH9, MBD3, ZNF703, JAM3, PIN4, NOP9, SRP19, GATC, MIA, PIGY, SPRR2G, GALNT4, CBR4, APOC2, MTCL3, PCDHA9, VASH1, RNASE4, SOD2, COX7A2, GTPBP6, MRPS23, SIAH1, BRAF, HSPE1-MOB4, COMMD3-BMI1, MBOAT1, H4C9, MRPS33, RPLP1, ERLIN1, GSTA2, MREG, SEC11C, ZNF511, ZKSCAN1, TMEM134, AP1G2, HAPSTR1, ARIH1, GTF2A1L, NDUFB2, PLCXD2, ATP1B1, SRPK1, KYNU, P2RY1, COXFA4L2, WHR1, TMEM59, BCL2L12, PSMD9, CEP43, TNFSF13, PGAM1, PCDHGB7, RPS10, CSDC2, TRAPPC9, NEB, NBL1, TAF4, CENPP, SLC44A1, SESN3, PCDHGA6, LRCH4, EIF4A1, ZNF768, SPTAN1, PLA2G4B, HIPK3, TBC1D7, MRPS18C, PPIAL4G, MALL, RNF103, MRGBP, DHX16, C1orf122, MRPL52, DBNDD2, FCGR2B, DNASE1, GARIN5A, NDUFA7, DNAJB11, EXOC7, TAF10, C12orf43, MTSS2, RPL34, ABAT, SARM1, AP4M1, P2RY11, FZD4, MRPL50, HLA-DOB, CHCHD10, FAM133B, DCUN1D5, H3C14, GTF2IRD2B, PDXK, PFDN6, TM4SF19, HOXD11, GAGE10, IGF2, TUSC2, SYNE1, RPP30, HBG2, AMN, FGF2, GLIPR1, EIF3M, TCEA2, AKR1C1, SLC25A10, OGFOD2, ACAD11, NDUFC2-KCTD14, NBPF15, MICB, EIF4E2, U2AF1L4, CARM1, SEPTIN5, TRIM15, CAMTA1, STOM, CRCP, DST, GNB4, ADH1A, BSCL2, DDX6, RHOQ, LUC7L2, SP110, SDCBP2, NDST2, ATF7IP, AGPAT1, RPL22L1, NPIPA1, S100A7A, ZBED6, WFDC1, RANBP1, TBPL1, COMMD4, CHRDL2, TPM3, ALG14, DNAAF19, PTH2R, DNAJC9, MLYCD, SRR, VRK2, PTPRJ, CLEC18A, PSMA2, SLC48A1, SYCE1L, H4C12, SEC16B, NEDD8, NR1D1, ZNF775, REL, POU5F1, ICAM4, CPT1B, TWIST2, CACYBP, EHF, CA5A, SLC7A6OS, ICOSLG, CHRNE, RPS19, ARHGEF35, RPL9, LOC102724197, ACY1, RGS3, SLC7A6, SIX5, GINS2, KLRC4, APOBEC3A, NOL12, SNRPE, HBA1, UBE2S, HABP2, ALDH2, IFT172, SMYD3, LENG1, CFB, SPRR2F, RNF169, LY75-CD302, FEM1A, TRIM31, PCDHGA11, GPS2, VPS33A, RBM27, SSR4, SMAP1, IL24, BRD2, MPI, BCAS4, POLR2B, HLA-A, NPEPL1, DIRAS1, SERF2, BBS1, COMMD1, MMEL1, ARHGEF18, PGAM4, LDLRAD2, MDC1, HSPB2, PYGO2, RPL12, IRGQ, NACA2, MAL2, CLPS, ZNF593, SNORC, RPL6, NDUFC2, HSD17B1, ANXA9, CLN5, COX19, FCGR1A, RGL4, RGL2, ZNF668, SH3BP1, KRT2, CSF2RA, SLC5A10, MICOS10, PPTC7, RNF187, TRIM69, SLC18A2, ZNF625, ZNF207, C15orf40, ECSCR, PPP2R3B, MTREX, B3GNT5, POLR1H, NOMO3, SMIM5, LRFN4, SARS2, TUBA1B, FBXO10, SLA2, NHLRC2, PSMA6, RPL17, CELA3A, ARL6IP4, UGT1A4, TYW1, CYB5A, DTWD1, NOMO2, FAM47E, APOBR, POLR2J3, H2AC19, ZNF559, NHSL2, CMTM7, CKMT1A, ZNF575, H3C15, E2F5, CCDC85A, CREB3, DDTL, UFSP2, TEKTIP1, UGCG, PINK1, IL18BP, GID8, SSBP1, CCDC159, LYRM9, ATRIP, CBR3, DHRS13, TRIM16, ADAM17, ADPRHL1, STEAP1B, PTPMT1, KREMEN1, AMY1C, CLEC18C, MXD3, NFATC3, TBC1D3, B3GALT4, TRIOBP, NAIP, CFHR1, FXYD2, PRRC2A, BIVM-ERCC5, PHC1, MSRB3, HOXC4, OPN1SW, C1QTNF9B, DNAJC17, FGF13, CCDC85C, ASB6, GTF2I, FGF11, GSPT2, PLD6, RPS27L, RPS23, CISD3, IL4I1, GSTZ1, SLC19A1, NFAT5, RAB4B, AGO2, TUBA1A, MGST1, TRIM34, PNP, NHEJ1, SKIC2, ZDHHC24, RDH14, HBA2, SH3D19, FCGR3B, HLA-E, TTC14, C11orf58, IL17D, NUDT3, TSNAXIP1, PIGF, SANBR, TMEM79, JMJD7-PLA2G4B, PLA2G12A, CDRT4, IER5, ZRANB1, FOXQ1, DISP2, SLC9A7, LYSMD4, ZDHHC3, BRF2, PTRH1, ITM2B, UGT2B17, LRPAP1, CDKL1, HLA-DQB2, SPATA13, KLK14, DENND10, ALDH7A1, PCDHAC2, ANXA8, MARCHF7, UQCRB, TMED7, VPS4A, GTF2H2, FNTA, FAM25G, EGFL8, KRT7, LCN6, SPINK8, ADORA2A, ORM2, PILRA, SFTA2, COQ6, PRCP, CERKL, FAM177A1, UGT1A1, EIF4E, NBPF10, ZBTB22, C11orf96, CKMT1B, SDHC, BACC1, PIGH, TBC1D14, CD99, KRT222, PIEZO1, ICAM3, TREX1, GABARAP, CRIP3, MTG1, SPRR2B, ZNRD2, HOXA7, RAMAC, DOC2B, SCNM1, LY75, SPRN, CCDC154, ACSM3, CPLX3, URB1, KRR1, HAMP, MOCS1, SCRG1, NEDD8-MDP1, MT1B, SAMD4B, TRIM59, TCF23, CTAG1A, C11orf52, ITPRIPL2, DEFA1, SMARCE1, SLC4A5, CYP21A2, BBIP1, LY6G5B, LPCAT3, TRPV1, NDUFA3, MRPL53, FXR1, AMY1B, NME1, TYMS, NBPF12, MGST3, LRRD1, GPRASP2, EVI2A, SCLY, LRRC14, C3, GTF2H2C, LDLRAD4, MEF2A, ELL3, SPRR1A, GCOM1, GNAL, ADAT1, HOXC8, LPA, SRGAP2, PAM16, FCGBP, M6PR, KCNK15, TTC7B, CACNB4, AMY2A, KRT6A, CFHR2, RPL36A, FKBPL, PDF, UBL5, MLLT1, ECHDC2, LHFPL5, C15orf61, MRC1, MT1G, TLNRD1, RAB24, FNTB, SAPCD1, S100A13, SPECC1L, C6orf136, FAM156B, PPP1R18, RNPS1, C11orf71, MYL6, PDK3, SUB1, BMP8A, SH3YL1, C19orf33, DLEC1, RBM7, HSD17B8, SDR39U1, COX7A1, PCDHGA8, MYO18A, SDHAF2, GSTT2B, POLR1D, MYH7, CCL15, MAZ, ZNF770, ZSWIM9, H4C11, RASA4B, ARF6, AMY1A, IGLL1, GOLGA6L9, PPP1R3E, IRF9, SOX18, KCND3, COA8, ZNF595, RPS10-NUDT3, RCN2, ANG, CTRB1, TBC1D3G, PHYHIPL, PRORP, PILRB, TNPO3, MPV17, DDR1, ZFYVE21, SLX1B, NAA38, UTP14C, FXYD6-FXYD2, NUCB2, NDUFB11, AAK1, RPS26, NPPA, B4GALNT1, RNASET2, ATP6AP2, CST2, FOXD1, PPAN-P2RY11, SPANXB1, H2AC25, CDC26, SNTB1, TIMM8B, PCDHGA4, CCHCR1, ZNF177, C1orf21, UGT1A10, SRCAP, PDGFRA, PSMD6, ANKRD11, SLC35A1, LSMEM2, PCDHGA12, KRAS, JMJD7, CYP2A7, YAF2, ALG9, CBS, H3C2, CAMK1, POP4, C1QTNF3, MACF1, ARHGDIG, STIM2, GCC1, CTAGE8, SERPINA3, NPIPB11, RPSA, B3GAT2, CCDC85B, IER3IP1, PCDHGA5, RAVER1, EIF3F, HSPG2, TMPO, RPS27, SIVA1, HNRNPA0, RNF5, IGFLR1, ZFPL1, ZNF638, PDE4DIP, LSM5, MRAP, TRIM14, PSMG4, BOLA2, ZACN, KLC1, ANKRD39, POLR2M, HLA-DRB5, AP1M1, PET117, RDH5, CNOT1, CD302, CCPG1, TNF, THTPA, ZNF587, MTMR10, TRIM52, SZRD1, ZNF814, SLC29A2, INTS5, ZNG1A, TIMP3, MAPK12, TBCD, BGLAP, HLA-DPA1, POLD4, PLD4, SNX21, FUNDC2, PCDHA7, KIAA0408, NDOR1, IPO4, VPS37B, NDUFB8, TMSB15B, STK24, RPLP0, ADM5, UBA52, TXNDC17, RPL39L, FAM25C, HLA-DQB1, KRT6B, MYO15B, DYNLL2, NACA, PCDHGB3, H4C4, TENT4A, UTS2, MAFK, CCL14, CIMIP2A, TOMM6, C6orf15, BOP1, SIGLEC5, TUBGCP4, GOLGA8H, RPL14, EGLN2, CCDC152, ZSWIM8, DDI2, RPS3A, ANP32D, QKI, GLTPD2, SLC44A4, METTL24, B3GNT9, PGP, BIRC5, MTSS1, ATAT1, DDAH2, SAP25, RBM4, C18orf32, MMP24, ABCF1, NME2, ZNG1B, MROH1, SNRPD1, SP100, FN1, GOLGA7B, TGFB1, HNRNPUL2, GABBR1, SLC25A37, NBEAL1, C2orf15, CHURC1, VCF1, SOX10, STON1-GTF2A1L, YOD1, HSPE1, SNX32, CPOX, DEFA3, CEBPA, ERI2, EPPK1, CSTB, KRT75, FLT3LG, PIK3R2, ALG1, IFITM2, MTMR3, CHMP4A, SLC5A3, TRIM26, HLA-DMB, COX7B, NOA1, CMTM6, LCNL1, TM4SF18, FOXH1, P2RY8, RPL35A, ZBTB12, GPANK1, VAMP1, CXCR5, ANKHD1, CNIH4, THEM5, TRIM13, VAPA, DDT, HLA-C, EIF5B, PCDHGC3, FAM47E-STBD1, HERC3
Column: 41598_2020_59516_MOESM3_ESM.xlsx-S2B_-_4_fold_diff-Unnamed_2
Caption: DQ genes (11.61%) are known to be frequently affected by multi-mapping reads (Supplementary Table **S2**)  Supplementary Table S2

Genes (231): ZNF564, C4A, H3C15, EEF1G, NOXO1, ST20-MTHFS, PMF1-BGLAP, LTC4S, RGPD2, CNPY2, TXNDC5, H4C14, ECSCR, TNFRSF6B, MSMB, EMC6, RAB5IF, SERF1A, PAGE2B, GAGE10, COMMD3-BMI1, CTAG1B, GPS2, PALM2AKAP2, ATP5MF-PTCD1, SRXN1, OVCA2, H3C2, CTAGE4, AARSD1, NBPF10, SNURF, CLN3, PTGES3L-AARSD1, MEF2B, ZNF410, GOLGA8H, ARPIN-AP3S2, CPZ, H3C4, TOMM6, NME1-NME2, APOC2, NDUFC2-KCTD14, HBG1, LY75-CD302, ANKHD1-EIF4EBP3, IPO4, MSMP, GTF2H4, SULT1A3, ZFPL1, NEDD8-MDP1, CTAG1A, MAGED4B, H3C12, NBPF15, TEN1, NPIPA2, FAM156B, CTAGE8, SLC25A10, TM9SF1, PSMC1, SFT2D3, FAM47E-STBD1, TSSK3, PAK6, DNAAF19, NHEJ1, AQP1, NBPF14, CIDEB, CDC26, ZNF177, PRORP, MTHFS, IER3IP1, BBS1, H3C14, ITIH4, TTC4, HSPE1-MOB4, H3C6, EVA1B, ARHGEF18, SPINK8, TBC1D3G, PPAN, C1QTNF5, TBC1D3, C11orf52, H4C15, CT45A5, DCAF8, DDI2, RGPD5, CKMT1A, BOLA2, SARS2, CDSN, TRIM6-TRIM34, CDRT4, PSMA2, TRIM34, F8A3, TARDBP, ANKHD1, RBIS, ATP6V0C, PSMA1, SYCE1, RPL41, NPB, BCL2L2-PABPN1, DNAJC25-GNG10, C4B, POC1B-GALNT4, CEMP1, NDST2, AS3MT, NPIPA7, GPR75-ASB3, RANGRF, F8A2, LRRC24, SIGLEC5, APOC4, IGFLR1, PCDH20, PTPRCAP, MIA, EIF4EBP3, MAGEA2B, UBE2V1, PPAN-P2RY11, FSBP, SAPCD1, CKLF-CMTM1, PET117, GCHFR, NME2, UQCR11, TAX1BP3, EIF3CL, MAGEA2, CPT1B, FAM156A, HBA1, MUSTN1, TICAM2, COMMD1, U2AF1, ZACN, DEFB103A, MT1A, SULT1A4, DEFA1, LCN6, DDT, H2AC19, MRPL12, CHKB, CRYAA, CDK3, POLR2J2, AMY1C, RPS10-NUDT3, BSCL2, GTF2A1L, MAGED4, STON1-GTF2A1L, MTCL3, MSH5, CXCR5, DEFB103B, RASA4B, NPIPA3, SAA4, SERF2, ANKRD23, PRICKLE4, RAB43, TUBB3, TRIM39-RPP21, TREX1, GOLGA8O, CHURC1-FNTB, JMJD7, H2AC13, TMED7-TICAM2, TAP2, HDAC10, TRPV1, CFHR2, SLC31A2, AMY1B, PGAM2, BIVM-ERCC5, GRAP, HBA2, C19orf33, SDHD, EIF4A1, RGPD1, RPS10, SLX1A, ISY1-RAB43, TMSB15B, CYP51A1, NPIPB3, NDUFA7, LY6G6D, PEDS1-UBE2V1, ADORA2A, ZNF747, IRF9, INO80B, ABCB6, PIK3R2, LUC7L2, DEFA3, GALNT4, MMP23B, C8orf44-SGK3, STARD5, NPIPA1, CT45A3, RNASE4, AMY1A, PGA5
Column: 41598_2020_59516_MOESM3_ESM.xlsx-S2B_-_4_fold_diff-Unnamed_4
Caption: DQ genes (11.61%) are known to be frequently affected by multi-mapping reads (Supplementary Table **S2**)  Supplementary Table S2

Genes (236): TTC4, TSSK3, PEDS1-UBE2V1, CDC26, PAGE2B, RAB5IF, NPIPA3, DNAJC25-GNG10, POLR2J2, CKLF-CMTM1, PPAN, AARSD1, SFT2D3, ST20-MTHFS, H3C15, POC1B-GALNT4, GCHFR, LUC7L2, UQCR11, C19orf33, JMJD7, TUBB3, CKLF, HBG1, H4C14, TRIM6-TRIM34, H3C12, ISY1-RAB43, MRPL12, IGFLR1, SULT1A4, RAB43, NDUFC2-KCTD14, FSBP, TAP2, APOC4, RPL41, EMC6, INO80B, CT45A3, H3C6, AMY1C, H2AC13, PALM2AKAP2, C8orf44-SGK3, ABCB6, SRXN1, PIK3R2, EEF1G, GRAP, PGAM2, TNFRSF6B, MRPS28, HBA2, CXCR5, GPR75-ASB3, CIDEB, RASA4B, SPINK8, H3C4, MMP23B, LCN6, LY75-CD302, IRF9, DCAF8, AMY1B, PRORP, ANKHD1-EIF4EBP3, NEDD8-MDP1, RGPD5, IPO4, SNURF, AQP1, SAPCD1, ZNF177, NPIPB3, MSMB, CEMP1, CPZ, CLN3, TRPV1, RANGRF, ZNF564, EIF3CL, GALNT4, CYP51A1, FAM156B, BBS1, ADORA2A, SULT1A3, UBE2V1, PAK6, TOMM6, DDI2, SYCE1, AMY1A, SLX1A, ZACN, NBPF15, CFHR2, ARPIN-AP3S2, NDUFA7, PCDH20, PF4V1, C4A, FAM156A, MSH5, NPB, ITIH4, IER3IP1, TAX1BP3, C11orf52, CKMT1A, U2AF1, SDHD, MSMP, CT45A5, GOLGA8H, TRIM39-RPP21, TBC1D3G, EIF4A1, CDK3, ZNF410, EIF4EBP3, MUSTN1, TEN1, ATP6V0C, APOC2, LTC4S, TMED7-TICAM2, AS3MT, MAGEA2B, DEFA1, DEFB103A, ARHGEF18, BOLA2, CHKB, H3C2, FAM47E-STBD1, MT1A, PSMA1, CDSN, PSMC1, CTAG1B, DEFB103B, MEF2B, TM9SF1, RGPD1, NHEJ1, NBPF10, CPT1B, SERF2, CNPY2, HBA1, NDST2, TXNDC5, CTAG1A, TARDBP, ANKHD1, GTF2H4, SIGLEC5, HSPE1-MOB4, CDRT4, SAA4, MTHFS, GPS2, MTCL3, H4C15, CRYAA, NOXO1, ATP5MF-PTCD1, H4C3, RGPD2, COMMD3-BMI1, TRIM34, RPS10, DDT, ZNF747, NPIPA7, GOLGA8O, RNASE4, ECSCR, MAGEA2, SLC25A10, HDAC10, H3C14, EVA1B, PTGES3L-AARSD1, F8A2, RPS10-NUDT3, C1QTNF5, STARD5, BSCL2, MAGED4, PMF1-BGLAP, ANKRD23, BCL2L2-PABPN1, CTAGE8, TREX1, PET117, NEURL2, GTF2A1L, LY6G6D, NBPF14, SLC31A2, MIA, PRICKLE4, MAGED4B, DEFA3, CHURC1-FNTB, PPAN-P2RY11, GAGE10, ZFPL1, H2AC19, TBC1D3, NPIPA1, PGA5, NPIPA2, OVCA2, LRRC24, NME2, COMMD1, TMSB15B, STON1-GTF2A1L, PTPRCAP, BIVM-ERCC5, CTAGE4, NME1-NME2, RBIS, F8A3, TICAM2, SARS2, SERF1A, PSMA2, C4B, DNAAF19
Column: 41598_2020_59516_MOESM3_ESM.xlsx-S2C_-_3_fold_diff-Unnamed_4
Caption: DQ genes (11.61%) are known to be frequently affected by multi-mapping reads (Supplementary Table **S2**)  Supplementary Table S2

Genes (262): SPINK8, AARSD1, CYP51A1, TRIM34, C4A, NOXO1, COMMD3-BMI1, NPIPA1, CRYAA, CHKB, COA3, CXCR5, F8A2, NBPF14, CTAGE8, RGPD2, SYCE1, MTHFS, FSBP, TM9SF1, LRRC24, NDUFA7, NPIPA3, CDRT4, RNASE4, OVCA2, EIF4A1, TMSB10, MMP23B, HOXD3, DCAF8, MZT2B, PCDH20, H3C12, MIA, NDST2, ROMO1, POLR2J2, CDC26, KDM5D, RPS10-NUDT3, FAM156A, TICAM2, DEFB1, MSH5, GOLGA8O, ZNF177, APOC4, APOC2, SARS2, NICOL1, GALNT4, SRSF9, TAX1BP3, STON1-GTF2A1L, SCGB2A1, EVA1B, TSSK3, SFT2D3, CPT1B, PMF1-BGLAP, GRAP, CIDEB, LTC4S, LY6G6D, EIF4EBP3, ATP5ME, CTAG1B, GAGE10, SDHD, RAB5IF, ISY1-RAB43, PET117, CFHR2, TNFRSF6B, CLN3, MSMP, COMMD1, DNAAF19, UBE2V1, PSMA2, MAGEA2, PTGES3L-AARSD1, GALT, SLX1A, TREX1, ST20-MTHFS, C4B, SRXN1, H3C2, TAP2, H3C14, SNURF, AMY1C, RGPD5, PPAN, TEN1, HOXD4, ADORA2A, NDUFC2-KCTD14, H3C15, NBPF10, PIK3R2, KHDC1L, DEFB103B, U2AF1, NPB, CDK3, CNPY2, SULT1A3, AMY1A, JMJD7, SCGB1D2, C11orf52, DEFA1, PEDS1-UBE2V1, RASA4B, SERF2, MAGED4B, IPO4, CTAG1A, RPS10, ZACN, ARHGEF18, CT45A5, NBPF15, MRPS28, H3C7, MUSTN1, MTCL3, RPP14, ZFPL1, NME1-NME2, SAPCD1, PXMP2, PPAN-P2RY11, C1QTNF5, F8A3, MEF2B, TRIM6-TRIM34, LCN6, H4C3, DNAJC25-GNG10, GTF2A1L, ATP5MF-PTCD1, NPIPB3, TMED7-TICAM2, H3C6, STARD5, CEMP1, CT45A3, HBG1, RAB43, EIF3CL, H3C4, SAA4, PRICKLE4, HSPE1-MOB4, TXNDC5, ZNF564, UQCR11, ITIH4, SLC25A10, DDI2, PSMA1, TRPV1, PAGE2B, IGFLR1, LY75-CD302, PAK6, MAGEA2B, TUBB3, ATP6V0C, SLC31A2, PF4V1, DEFB103A, ZNF747, RGPD1, POC1B-GALNT4, AQP1, CPZ, HBA2, CDSN, GPR75-ASB3, NEURL2, PALM2AKAP2, ITGB3, TOMM6, EIF1AY, IRF9, ANKRD23, PGA5, DDX3Y, MRPL12, IER3IP1, CKLF, ECSCR, PSMC1, COX8A, H2AC13, HDAC10, ARPIN-AP3S2, EMC6, TBC1D3, PTPRCAP, PGAM2, FAM47E-STBD1, GTF2H4, BIVM-ERCC5, INO80B, BSCL2, MAGED4, CTAGE4, GCHFR, CKLF-CMTM1, DEFA3, TMSB15B, GOLGA8H, TBC1D3G, H2AC19, AMY1B, DDT, ANKHD1, ABCB6, BOLA2, NHEJ1, MT1A, TARDBP, SIGLEC5, H4C15, NEDD8-MDP1, MSMB, LUC7L2, FAM156B, PLA2G10, H4C14, PRORP, BCL2L2-PABPN1, GPS2, DPY30, C8orf44-SGK3, ANKHD1-EIF4EBP3, ZNF410, TRIM39-RPP21, HBA1, CKMT1A, EEF1G, RBIS, NPIPA2, RANGRF, SERF1A, TTC4, RPL41, CHD2, BBS1, NME2, AS3MT, CHURC1-FNTB, C19orf33, SULT1A4, NPIPA7, H4C2
Column: 41598_2020_59516_MOESM3_ESM.xlsx-S2D_-_2_fold_diff-Table_S2B_Discordantly_quantified_DQ_genes_across_multiple_pipeline-pairs_showing_four-fold_difference_3
Caption: DQ genes (11.61%) are known to be frequently affected by multi-mapping reads (Supplementary Table **S2**)  Supplementary Table S2

Genes (101): PDK1, CHEK2, SHC1, NF2, MYC, IRS1, SMAD1, TP53, COL6A1, MAPK9, MAPK8, STAT3, CCNB1, EEF2, CLDN7, ERBB2, EEF2K, BAK1, BAX, MAP2K1, MAPK14, CDH1, EIF4E, PARK7, CCNE1, XRCC5, JUN, RPS6, NFKB1, PRKCD, PTEN, BCL2, SERPINE1, YAP1, EGFR, RAD51, MAPK1, MET, SRC, GAB2, BIRC2, RAD50, AKT1S1, BECN1, YBX1, AR, TP53BP1, EIF4EBP1, CDK1, TSC2, ITGA2, SMAD4, SMAD3, FOXO3, HSPA1A, ACACA, DVL3, BCL2L1, HSBP1, STK11, INPP4B, GSK3A, CDH2, CCND1, IGFBP2, RPS6KB1, ASNS, PRKCA, PCNA, KDR, KIT, CAV1, AKT1, ESR1, STMN1, SYK, PIK3CA, ATM, GATA3, CHEK1, BCL2L11, MTOR, PXN, RB1, YWHAE, ERRFI1, BID, CTNNB1, PRKAA1, STAT5A, RAF1, LCK, CDKN1B, XRCC1, CASP7, NOTCH1, CDH3, PGR, PEA15, ERBB3, FN1
Column: 41598_2020_59516_MOESM7_ESM.xlsx-S6C_-_mRNA_protein_Corr-Table_S6C_Spearman_correlation_for_gene_expression_data_from_TCGA_and_available_protein_abundance_data
Caption: Supplementary Table S6

Genes (784): ATP5PD, MT1A, TFF1, KRT86, CACNB4, AP3S2, COX20, RNASE4, NR2C2, MPI, MATR3, CXCR5, MRC1, HLA-DRA, GDF9, PGP, PRSS3, HRH2, TIMP3, SPRR2B, COX7B, TUBA8, VAMP7, HPSE2, VARS2, PIK3R2, TSFM, PRSS1, RPS28, NEDD4L, NIPAL2, MOCS1, MPRIP, SMN1, TUBB6, HBA2, RCN2, ABCF1, HLA-DRB1, TNXB, LRATD1, H3-3B, NPR3, C3, SLC46A1, COQ6, AMACR, TAPBP, GNB4, CNNM2, MIA, DNASE1L2, RPL10, REL, SMARCE1, LNPEP, PIGY, U2AF1, WDR12, KCND3, MICA, PET100, GSN, DYRK1A, HCAR3, VAMP2, LYRM9, ALG1, ACSM3, POU5F1, NTRK3, RBM7, RAPH1, SLC25A37, PEX10, TNFAIP1, TXNDC17, NDUFA11, RPL14, NDUFA9, KRT10, RAB11A, COG5, RSPH9, LHFPL5, SPATA21, UCHL3, JAZF1, RPL6, MORF4L1, MRPS18B, GSTM1, NOP16, HDAC2, PI4K2B, PHKG1, RPS26, AKR1C4, NDUFA13, RPL17, FLOT1, KRT1, DIABLO, PNLIP, RDH5, CYP21A2, PSMA2, PAM16, GAPDHS, GLIPR1, ARID4B, TARDBP, HBD, SPIB, CFAP298, PLA2G4B, EHF, PDXK, SRSF10, B3GAT2, ATRIP, GNAL, TUBB, MSRB3, RNPS1, POLR1D, PINK1, BRAF, S100A7A, ATXN3, TATDN1, CHCHD3, PDCD6, GNAI3, MMACHC, LGALS7, SLC25A26, AOPEP, DNAJC15, ZFP57, AP4M1, CBS, MDM2, RYR1, DUOXA2, FXN, HMGB1, SMS, SLC5A2, HBA1, AQP1, RNF130, TSPAN18, SLC3A1, HERC3, MICB, CCHCR1, PMM2, PCDHA3, KRAS, WDR46, NR1D1, NDUFS8, LIPT1, MPV17, RPSA, HEXIM1, IKBKG, TRIOBP, CSNK1A1, ATP1B1, CA5A, FADD, MPPE1, AMN, GLDC, MT1G, SERPINB2, NEB, NUP62, ATP5F1E, PGAM1, CCR6, DCTN1, KRT6C, HPS3, HOXA9, GNG11, FCGBP, PGAM2, SLC39A4, P2RY1, MAD1L1, NSA2, SLC12A5, WFDC1, SERPINB10, ITM2B, DNAAF19, AGER, ALX3, HSD17B2, DDAH2, HABP2, TUBA4A, TRIM59, AKR1C1, NUPR1, QKI, MAFG, KALRN, NUCB2, AKR1C2, ENO3, CUL3, DDX6, PNP, MOK, UQCR11, TPT1, PDK3, SAP30L, NEU1, ASPSCR1, ASMTL, SEPTIN5, RNF115, FCGR1A, BOP1, CHCHD10, SRR, ZNF23, CFHR1, NDUFA10, RAN, KRT6A, NT5C2, CPT1B, UGT1A6, LRPAP1, RGS3, DSE, NME2, NRARP, DST, NOTCH4, KRT75, ARL2BP, JSRP1, HSPE1, CCND1, GGCX, TYMS, BGLAP, H4C4, S1PR2, CNPY2, ABT1, PRL, SARM1, CSF2RA, APOBEC3A, MYZAP, SCO2, CD68, RPL15, HSPA1B, IFI30, KRT7, B2M, DCN, PHLDB1, GSTM4, FGF13, MUCL3, NAIP, PSMD6, RHEB, FAM168A, SLC19A1, HS3ST3B1, HOXD11, ATOX1, TUBB2B, LTC4S, DTX4, BCKDHA, HEXA, PLD4, DLEC1, EIF4A1, GLS2, XBP1, RAB4B, H3-3A, MUC7, RXRB, CRYAA, DNAJB9, ALG13, SDHC, UGT1A1, DBNDD2, ICOSLG, CSNK2B, GREM1, CNIH4, GCC1, SRCAP, CDSN, VRK2, MRPS23, TAX1BP3, WDR73, PALM2AKAP2, OPN1SW, TNFSF13, PKD1, RPP38, CMC2, UGT1A9, MMP19, NOS3, UFSP2, ILK, HOMER2, PRODH, GSTZ1, BRD2, VAMP1, RAB5A, RPS10, HNRNPA3, FOXQ1, SPRR1A, CLIC1, PTPRJ, RPL21, FGF2, TMBIM4, SERPINA3, FAHD1, SIVA1, AKT2, RPL26, BBS1, POLR1H, ABCB6, H4C8, TBCA, NEIL1, RPS15, AIDA, TCEA2, SYNE1, STRADA, SIX5, IFT172, KLRC4, NDUFB11, PROX1, PIK3C3, NDUFS6, GSTA2, CYB5A, ATF7IP, DES, PPP2R5C, TAC3, TMOD1, RPL31, SULT1A1, PLTP, PSMB8, KCNMB1, BSCL2, ICAM3, MAGEA9, FANCA, EPPK1, C4B, RECQL, MYL6B, ASAH1, HPCA, TAP2, DDR1, FTH1, FOXH1, CLN3, RPL28, ANG, BLOC1S1, TOP3B, RAP1B, RPL13, MEF2A, KMO, LAT, MAGOHB, HLA-DRB5, YJEFN3, GABBR1, SNRPE, RPL35A, HLA-DMA, ENAM, TNFRSF13C, P2RY8, PPIA, PSMA6, KRT4, THAP3, PPP1R18, SLC25A10, NOP9, EIF4E, SEC24C, VAPA, SESN3, SLC9A3, GRK6, PVR, IDH3A, ACY1, NDUFB8, CAMTA1, RBM8A, GRHPR, XAF1, HEPACAM, MLYCD, RPS24, CHKB, RNF39, PIGP, TPM3, EMG1, RTEL1, AK2, HIC1, IGF1, SOCS1, IER3, COG8, HLA-B, ARG2, LSM5, NME7, MMP24, TECR, SOX10, CALM2, COXFA4L2, IFI27, KCNMA1, NFKBIL1, FOXC2, ASPG, HP, AS3MT, GP1BB, LTB, TNF, ALDH2, CFB, PSMA4, EHMT1, B4GALNT1, RPS21, CFLAR, ADAM17, MGST1, AIF1, KYNU, NDUFA2, H3C2, ETFB, UGT1A4, TREH, TUBGCP4, IKZF3, GNG8, VPREB1, NPPA, EFCAB11, BMI1, SLC25A29, GOSR2, IL18BP, EGLN2, HSPA1A, SSR4, GABARAP, FKBPL, CHRNE, FCGR2B, HLA-C, PPTC7, PABPN1, DNAJC19, KLRK1, NUP93, AK1, TNPO3, HOXD9, SLC18A2, FGF14, EPB41, CSTB, RHOQ, NME1, CD99, AGBL5, TCF19, BOLA3, MTHFS, CYSLTR2, CERKL, SKIC2, SOX18, FHIT, CLU, ZNRF3, ZNF668, PLG, FOXF1, FABP5, DEFA3, FARP1, IER3IP1, CEBPA, HBG2, DNAJB6, ISG20, SYCP3, RPL27A, ACTA1, BBIP1, ABR, UTS2, C1QTNF3, SEC16B, POP4, UNC5CL, TRIM27, UQCRB, ABAT, CD163L1, SORBS2, FXYD1, MTSS1, SOD2, NQO2, ITIH4, GINS2, GPSM2, DUSP16, M6PR, SSR2, EDARADD, CAPN3, MUC16, TMPO, RAD9A, GAGE1, BMP8A, PLA2G12A, B3GNT9, PLLP, GCHFR, ALG9, RANBP1, ACSL6, RPL12, RPS2, MGAT2, CTRB1, ANK3, STIM2, VDAC2, MAGED4, TXNDC5, EPHA1, SPTAN1, SP8, COMMD1, RPS19, TUBA1A, RPS7, SLC51B, CKM, KCTD7, FN1, NDE1, RPL18, TMED7, LRTOMT, GPR27, TPM1, PEX19, ERCC5, RNF103, SLC24A5, ZNF593, GNAS, SIGLEC5, TPRN, TUBB3, IDS, FZD4, RPS29, JAM3, C1QTNF5, PKMYT1, KRT14, C2, MMEL1, KREMEN1, GCSH, STXBP2, SNRPN, ATL3, VKORC1, IL3RA, NLRP1, PDGFRL, NDUFV2, CLN5, HLA-DPA1, ATG7, H1-4, STOM, CPOX, ZNF559, RNASET2, MRAP, CHRM3, KRT73, PSMC3IP, BIRC5, TUBB2A, CXCL12, TWIST2, NAA10, TRIM69, HLA-DQA1, MUC6, GTF2I, PCDHGB6, AVPR1A, WHR1, ARHGAP4, GSTM2, NDUFS7, HLA-G, PGA5, RPS3, KRT85, PMCH, MYH7, MTUS1, LYRM4, RPS17, CARM1, KRT2, ZNF177, DAXX, P2RY11, TRAPPC9, SRMS, C4A, NDUFA1, PSMB10, TUBA1B, RPS14, HSD17B1, PREPL, SLC22A23, UQCRFS1, PEX6, RPL37A, AREG, TREX1, ADH1A, ALG14, NHEJ1, HLA-DQB1, FXYD2, SLC5A3, DGCR6, KRT19, UGT2B17, SIK1, SDHD, IGF2, GNAQ, ANKRD11, KRT6B, ADORA2A, MIF, EHMT2, HEBP2, NAGK, PSORS1C1, PSORS1C2, PHC1, UBD, RELL1, TMEM138, ZSWIM9, SARS2, NPB, EEF1A1, APOC2, HIF1A, UGCG, HLA-A, MSMB, STUB1, TGFB1, TAP1, LDLR, CIMAP1B, IL24, SLC35A1, MTHFD2, TRPV1, FCGR3B, PTRH1, HSPG2, SPECC1L, SMYD3, HNRNPA1, CLMP, ALDH7A1, SAMD11, LRMDA, IQCC, HAMP, ALDH1A2, HBG1, SDHAF2, ATP6AP2, CISD2, PAK6, SP110, MYCBP, HLA-DPB1, FRMD4A, CERS6, MAZ, TUB, HLA-E, SMAD2, ACOT1, AGO2, GFER, POU3F3, CD27, SH3BGRL3, PDGFRA, TPPP, IGLL1, RPL23A, PIEZO1, BEST1, PZP, SDCCAG8, ZBED1, PSMB9, NPM1, SSBP1, DNASE1, ATP5F1A, LEFTY2, ZBTB20, RNF31, TUBA1C, MBD3, ANXA2, DCAF8, VPS52, LPA
Column: 41598_2020_59516_MOESM6_ESM.xlsx-S5-Table_S5_List_of_Disease-associated_DQ_genes
Caption: Our list of 2,068 DQ genes includes 784 disease-associated genes (Supplementary Table **S5**)  Supplementary Table S5

Paper: PMC7026138 (part 2 of 2)
